Paper: PMC7106758
Gene lists read by software from the paper's tables and supplementary files (Rummagene). Names were converted to human gene symbols, whatever the organism studied; row order is not kept.

Column: 12885_2020_Article_6773.nxml--Probe_Name
Caption: the above described results with our recently reported transportome analysis in PDAC patients’ tissues [**3**]  Common altered transportome genes in HS/ML and Tumor epithelium (TE)/normal epithelium (NE) in both nCounter and array datamean of 2 exp.KCNQ1TRPV6SLC4A4SLC38A6GJB2GJB5
Genes (47): HMBS, SLC29A1, LDHB, CA12, KCNK1, KCNK6, TNFRSF10A, GJB2, HCN3, SLC26A11, TRPV6, ANO1, CACNA1D, SLC20A1, KCNQ1, SLC9A1, RPL13A, SLC4A4, KCNK15, SLC16A7, SLC1A4, ATP6V1C1, ATP6V0E2, NT5E, GJA5, SLC7A2, SLC16A1, P2RX5, LDHA, ATP6V0A1, LRRC8A, SLC1A1, KCNF1, ADORA2B, SLC38A6, GJB3, TNFSF10, TNFRSF10B, ABCG1, GJB4, GJC1, P2RX4, SLC26A6, GJB5, ATP6V0E1, SLC41A1, SCNN1B

Column: 12885_2020_Article_6773.nxml--Gene_Symbol
Genes (6): KCNQ1, SLC38A6, GJB5, GJB2, TRPV6, SLC4A4

Column: 12885_2020_6773_MOESM1_ESM.xlsx-suppl_Table_1-Supplementary_Table_1_nCounter_full_transportome_gene_list
Caption: directly counts the already present mRNA copies. Here, the PDAC-relevant transportome genes (n = **1**)  Additional file 1: Table S1. nCounter full transportome gene list. Table S2. List of the transportome genes according to IUPHAR-DB. Table S3. Transportome expression level in pancreatic tumour epithelium (TE) compared to normal epithelium (NE) from tissue microarray. Table S4. All differentially regulated genes in HS/ML cells according to the cell microarray. Table S5. PED enrichment of upregulated genes in Hollow spheres (HS) from the cell microarray. Table S6. PED enrichment of upregulated genes in monolayer (ML) from the cell microarray. Table S7. KEGG enrichment of upregulated HS genes in the cell microarray according to WebGestalt. Hollow sphere (HS) upregulated genes (WebGestalt), Gene Set Enrichment Analysis (GSEA) > Kyoto Encyclopedia of Genes and Genomes (KEGG) or Reactome. Table S8. KEGG enrichment of upregulated ML genes in the cell microarray according to WebGestalt. Monolayer (ML) upregulated genes (WebGestalt) Gene Set Enrichment Analysis (GSEA) > Kyoto Encyclopedia of Genes and Genomes (KEGG) or Reactome. Table S9. List of the differentially regulated transportome genes in the cell microarray
Genes (76): ATP4A, KCNMA1, PANX1, ATP6V0A1, LDHA, KCNK9, GJA5, GJB2, GJB3, RPL22, SLC16A7, SCNN1B, RPL27, CA12, KCNF1, KCNK3, ATP6V1E2, ATP4B, GJB5, GJB4, SLC26A3, TBP, SLC7A2, ATP6V0D1, SLC9A1, ATP6V0A4, KCNK15, SLC26A6, TRPC1, P2RY1, KCNK6, ANO6, GJC2, KCNK1, GJA1, KCNN4, ATP6V1B2, SLC16A1, ABCG1, GJA4, SDHA, KCNN3, LRRC8A, KCNK10, ATP6V1C1, ATP6V0E1, NT5E, RPL13A, CFTR, CLIC1, TRPV6, GPR65, LDHB, CACNA1D, SLC29A1, SLC4A4, SLC41A1, KCNK17, SLC1A1, SLC20A1, SLC26A11, TRPC6, ENTPD1, ATP6V1A, ANO1, SLC1A4, SLC4A7, GPR4, KCNJ2, GJC1, HCN3, KCNK5, KCNK2, KCNK16, SLC38A6, ATP6V0E2

Column: 12885_2020_6773_MOESM1_ESM.xlsx-suppl_Table_2-Supplementary_Table_2_List_of_the_transportome_genes_according_to_IUPHAR-DB
Genes (828): SLC35A3, SLC5A6, ATP5F1A, CATSPER1, PKDREJ, GJA4, KCNA7, ATP1B1, GRIN2D, ABCC5, SLC11A2, ABCC2, SLC7A2, P2RX7, SLC15A1, TRPC4, KCNS3, KCNC3, SLC7A9, SLC39A9, SLC19A3, SLC38A2, ATP13A1, ABCB1, CACNA1I, ATP6V0A4, SLC39A6, SLC2A12, ATP5MF, MIP, ZACN, SLC39A8, GRIN1, CHRNA1, MCOLN3, SLC39A7, SLC27A1, ASIC1, HTR3B, PKD2L2, ANO1, KCNH2, SLC6A14, SLC9A2, TRPM4, SLC36A4, SLC35A4, ATP6V0E2, KCNJ13, SLC26A9, SLC25A46, SLC25A34, SLC25A28, GJB7, SLC35E3, SLC25A47, GABRQ, KCNK15, GRIK3, SLC7A5, ASIC5, ANO2, SLC4A2, CA9, PKD2L1, SLC26A8, SLC30A5, CLIC5, KCNK16, GABRR2, GABRP, CATSPER2, ABCC10, ATP6V0E1, KCNG4, CNGA2, ATP4A, ATP2B3, SLC12A6, ATP6V1B2, ATP13A2, SLC4A8, CHRNE, CACNG8, KCNJ3, TRPV4, GRIA4, ATP6V1D, SLC25A22, KCNA3, SLC7A6, ORAI2, SLC22A13, SLC5A8, SLC49A4, SLC38A3, GRIK1, SLCO4C1, SLC4A1, KCNQ5, SLC2A7, GABRG2, SLC35F5, SLC30A1, SLC16A14, KCNJ1, GJA8, ABCC8, ABCF2, KCNN3, SCN1B, SLC6A13, ATP5MG, SLC26A4, SLC10A7, SLC25A13, SLC1A4, SLC29A4, SCNN1D, SLC41A2, ABCB7, KCNJ9, GABRD, ATP5MC2, ATP6V1C2, SLC34A3, SLC17A2, AQP5, SLC37A4, SLC16A10, SLC17A5, CHRNB1, GABRB1, NHERF1, SLC10A4, SCN1A, SLC12A3, CATSPER4, ATP1A1, KCNA10, ASIC2, GJB4, SLC22A16, SLC6A19, SLC44A2, RYR3, SLC41A1, SLC24A5, ABCF3, GABRA2, SLC7A3, SLC25A45, GRIN3B, ATP6V1E1, ATP1A3, KCNH6, ATP2A1, ASIC3, GRIK2, ATP5F1B, ATP6V1G2, SCNN1B, SCN2A, ATP13A3, ABCA3, SLC24A1, CNGB1, ABCA2, GABRR1, SLC35A5, ABCC6, SLC25A19, SLC16A12, TRPV6, ATP6V1C1, SLC17A7, HCN4, ABCB4, SLC9A8, GABRA5, KCNK9, SLC11A1, ATP11C, SLC25A43, CFTR, SLC14A1, SLC25A16, EGFR, P2RY1, SLC23A1, CACNG6, SLC22A3, KCNB1, SLC35A2, ITPR1, KCNAB1, CHRNA9, SCN2B, UCP3, ABCA13, GJA9, GRIN2B, SLC13A5, ABCD3, SLC38A7, SLC25A29, UCP2, PANX1, SLC7A10, CACNA1D, SLC26A7, SLC6A5, SLC17A4, KCNK3, KCNE5, ABCB9, CLNS1A, SLC3A1, SLC26A5, SLC39A3, TRPA1, GJB5, GJC2, SLC26A2, ORAI1, CACNG1, ABCB6, SLC5A2, SLC22A12, SLC2A13, SLC44A1, ABCC9, KCNT2, SLC30A7, SLC2A10, SLC25A39, ATP4B, ABCB5, SLC4A10, ABCG4, CACNA1A, GJD3, SLC25A5, PANX3, CACNG5, ABCD4, ATP12A, CACNB3, SLC45A4, SLC9A5, SLC10A1, SLC30A8, P2RX5, ATP6V1A, SLC9A3, SLC9A1, SLC15A3, CACNA1G, CHRNB3, KCNAB3, SLC6A8, ABCD2, GJB3, SLCO5A1, SLC41A3, SLC35C1, SLC35B1, SLC22A11, KCNA5, ABCC11, ATP7A, TAP1, SLC5A7, SLC25A2, SLC25A1, SLC50A1, ABCA12, SLC12A8, SLC27A5, SLC2A4, SLC6A18, CHRNA4, SLC13A2, KCNMA1, GJB6, SLC37A3, KCNK7, HCN2, SLC29A3, SLC25A35, SLC35F3, KCNE3, CLCN2, CACNA1B, TRPM6, ABCA7, CHRNB2, SLC10A5, SLC6A9, SLC25A4, KCNA4, ATP1B4, SLC25A21, CLCNKB, SLC43A3, ABCA10, KCNV2, GRIA2, SLC8A3, CLIC1, SLC39A1, SLC2A8, KCNC1, TRPM7, SLC25A32, SCN10A, SLC25A17, CACNA1E, SLC45A3, SLC29A1, ATP5MC1, SLC10A6, KCND2, PKD2, SLC35H1, SLC35E1, ABCE1, SLC30A3, SLC4A4, KCNH7, ATP2A2, SLC36A2, KCNC4, SLC26A11, ATP2B1, KCNK1, SLC24A4, ATP2A3, SLC22A2, SLC25A44, SLC30A6, SLC25A38, SLC1A1, SCN5A, GRIN3A, SLC35B4, KCND3, CLCN1, ABCA1, STIM2, SLC13A3, CATSPER3, CACNA1H, CHRNB4, SLC19A2, SLC28A2, EZR, AQP1, GRIK4, TRPC3, ABCG1, SLC3A2, AQP3, SLC48A1, KCNN4, SLC1A2, CHRNG, TRPM1, KCNK6, SCN4B, SLC6A4, SLC22A7, SLC27A2, SLC6A6, KCNQ3, SLC17A6, ABCG2, SLC26A3, SLC18A1, GLRA2, GLRA1, CHRNA10, ATP13A4, SLC35E2B, CLCN7, KCND1, SLC27A4, SLC25A31, KCNH1, SLC5A12, GLRA3, LDHB, SLC7A11, ATP5PF, CHRNA5, KCNE1, SLC12A9, KCNK5, SLC34A1, SLC22A15, HVCN1, ATP5F1C, ATP6V1E2, SLC37A1, ATP8A2, SLC35F4, SLC6A2, SLC22A6, GABRG1, ATP5MGL, TRPV1, GRIK5, GABRA1, ATP10B, SLC2A5, ANO9, CACNB2, ATP6V0D1, GJC3, ANO5, SLC45A2, VDAC1, SLC18A3, KCNJ11, BEST2, ATP8A1, SLC25A25, SLC6A11, SLC16A7, SLC46A1, SLCO1A2, SLC30A2, CNGA4, KCNJ14, SLC16A11, SLC6A1, SLC35F2, SLC22A5, KCNK13, SLCO1B3, SLC22A25, ATP10A, KCNMB3, CACNB1, SLC8A2, P2RX1, AQP12A, SLC39A14, SLC39A10, SLC26A6, KCNAB2, GABRA4, SLC5A1, KCNK4, VDAC2, ATP5F1D, SCNN1G, SLC27A6, SLC40A1, PANX2, SLC2A11, ABCC3, PKD1, SLC22A23, SCN3B, MTCH2, SLC13A4, TRPV5, SLC32A1, ABCC1, SCN3A, GJA5, SLC23A3, SLC24A2, GJB1, KCNV1, KCNA6, SLC30A4, TAP2, AQP7, ATP6V1H, SLC17A8, SLC25A20, RYR2, SLC22A1, SLC4A3, KCNMB4, SCN8A, CHRNA2, SLC25A40, ABCC12, SLC2A6, SLC25A41, GABRR3, SLC19A1, SLC25A26, ITPR2, KCNJ12, SLC25A10, ATP1B3, KCNK12, LDHA, SLC7A8, SLC1A7, ATP6V1B1, KCNG3, CACNG3, KCNA2, GABRE, SLC9A6, SLC25A6, SLC17A3, GLRB, SLC7A7, SLC38A6, SLC39A4, SLC5A9, SLC2A3, KCNQ4, KCNMB2, SLC1A3, GRIA3, SLC36A1, GJC1, SLC20A1, SLC22A8, ATP7B, SLC46A3, SLC31A2, SLCO1B1, ABCF1, SLC43A2, CA12, SLC28A3, ABCB11, AQP4, SLC35D1, KCNE2, SLC6A12, KCNF1, SCN11A, SLC35D3, SLC6A20, SLC25A42, SLC28A1, PKD1L1, CHRNA7, SLC35D2, PKD1L3, AQP8, SLC38A4, SLC38A11, SLC29A2, AQP2, SLC25A11, MCOLN1, TRPV3, ATP6V1G3, ATP5PO, ANO10, BEST1, KCNS2, SLC16A1, CLIC3, ATP2B2, SLC25A27, SLC25A33, KCNN1, GABRA6, GABRG3, SLC25A48, CACNA1C, SLC1A5, ATP2C2, SLC47A1, ATP11A, SLC31A1, SLC33A1, CACNA1S, SLC16A8, SLC2A1, SLC39A13, SLC16A3, UCP1, KCNJ5, SLC44A3, HTR3C, CACNA2D4, SLC9A9, TRPV2, SLC16A4, KCNT1, BEST3, SLC22A4, SLC38A9, AQP6, CACNB4, SLC24A3, ATP6V0C, KCNB2, TRPC5, CLIC6, SLC26A1, ATP6V0A1, SLCO2B1, KCNC2, KCNMB1, ABCA5, HCN1, KCNH4, KCNU1, GJA3, TPCN1, ATP1A4, P2RX2, HTR3D, ANO8, ATP8B1, SLCO2A1, HCN3, TRPM3, SLC22A24, CNGB3, SLCO3A1, SLC44A5, ABCA6, SLC25A12, ATP5PB, SLC25A15, SLC35B3, KCNS1, SLCO1C1, P2RX6, SLC22A17, AQP10, ABCA4, SLC39A2, BEST4, CACNA1F, SLC12A1, STIM1, KCNH5, SLC47A2, ATP6V1G1, CACNG2, SLC12A4, SLC8A1, KCNG1, KCNA1, ATP1B2, KCNH8, SLC15A2, P2RX3, GJB2, SLC38A1, SLC25A3, ABCA9, ABCC4, KCNK18, GABRA3, MCOLN2, KCNN2, SLC30A9, SLC7A14, CACNG4, SLC67A1, KCNG2, ATP13A5, SLC30A10, VDAC3, GRID1, GRIN2A, SLC38A8, ATP5ME, SLC22A10, ASIC4, CACNA2D3, ATP5PD, ATP11B, CACNA2D1, ANO4, SLC1A6, SLC15A4, ANO6, SLC6A17, SLC10A3, SLC9A7, SLC2A2, SLC25A37, SLC35A1, ABCB8, CHRND, SLC20A2, ABCA8, SLC46A2, SLC6A7, TPCN2, ATP5MC3, SLC22A14, SCNN1A, SLC5A10, CA2, SLC37A2, SLC13A1, SLC43A1, SLC5A3, SLC35F1, ORAI3, SCN4A, SLC27A3, CNGA3, KCNE4, SLC14A2, KCNK2, GRIA1, SLC9A4, CACNG7, KCNQ1, SLC35E4, TRPC1, SLC16A9, KCNJ6, ATP6V0D2, CNGA1, GRIN2C, GJA10, GJD2, AQP9, GRID2, ATP1A2, SLC44A4, KCNK17, KCNQ2, SLC39A5, SLC36A3, SLC39A12, KCNJ16, SCN7A, SLC25A18, ANO7, SLC6A3, CLIC2, ATP10D, SLC7A4, P2RX4, SLC16A2, SLC10A2, CHRNA6, TRPC7, ANO3, SLC39A11, TRPC6, SLC6A15, ABCB10, ITPR3, SLC38A10, SCN9A, SLC5A11, CLIC4, SLC17A9, SLC7A1, ABCG8, SLC25A24, SLC38A5, ABCD1, SLCO4A1, TRPM8, SLC5A5, SLC4A5, GJD4, KCNH3, SLC4A11, ATP5F1E, KCNK10, SLC34A2, CLCN4, NALCN, MTCH1, SLC7A13, SLC16A6, SLC18A2, SLC16A5, SLC12A2, SLC35B2, SLC25A23, SLC15A5, SLC23A2, ATP6V1F, KCNJ15, KCNJ8, CLCNKA, SLC16A13, KCNJ18, KCNJ10, HTR3E, SLC25A36, SLC22A9, KCNJ2, HTR3A, SLC2A9, PKD1L2, SLCO6A1, SLC12A5, SLC12A7, CHRNA3, GABRB2, SLC4A7, RYR1, CACNA2D2, TRPM5, SLC6A16, SLC17A1, ATP6V0B, CLCN6, AQP11, CLCN3, SLC25A30, SLC4A9, CLCN5, SLC25A14, KCNJ4, GJA1, TRPM2, SLC45A1, ATP2B4, GABRB3, SLC5A4, ATP8B3

Column: 12885_2020_6773_MOESM1_ESM.xlsx-suppl_Table_3-Supplementary_Table_3_Transportome_expression_level_in_pancreatic_tumour_epithelium_TE_compared_to_normal_epithelium_NE_from_tissue_microarray
Genes (40): SLC15A1, SLC2A13, SLC3A1, SLC12A8, GLRB, SLC38A6, SLC39A8, ABCA8, KCNE1, ORAI1, TAP2, AQP8, SLCO4A1, SLC26A9, CLIC5, SLC35A3, CNGA1, SLC4A4, AQP3, ABCG5, SLC36A4, CHRNB3, SLC18A2, SLC6A1, ABCC10, GABRA4, SLC25A29, ATP12A, ANO3, TRPV6, CFTR, MCOLN3, SLC22A5, ABCC8, ABCB1, CLCNKB, SLC39A4, ATP1B3, SLC28A1, MCOLN1

Column: 12885_2020_6773_MOESM1_ESM.xlsx-suppl_Table_4-Supplementary_Table_4_All_differentially_regulated_genes_in_HS_ML_cells_according_to_the_cell_microarray
Genes (388): EVA1A, CHEK1, NGEF, ABCA13, CDCA8, SAMD12, IGFBP6, CCDC74B, DDIT4, PRICKLE1, CACNG6, NRP1, IL1B, CD44, ICAM2, ST6GALNAC1, GPR19, C3orf62, ATOSA, ZNF488, UPK3A, KRTAP3-3, KIF5C, CALCOCO1, FAM221A, MYO5B, IRAG2, CFAP45, ZMIZ2, GATA3, DKK1, CACNA1D, KIFC1, CSF2, LAMP3, PLIN5, FBXO5, MYO6, TTC39A, RIIAD1, PLGLB1, SULT2B1, UPK2, MGAT4A, OSTN, WDR62, ALDH3A1, ADCY1, NDRG1, LOXL1, SOWAHA, RELB, CD109, HTR1D, ZFYVE9, ABCG1, PARVB, SQOR, HERC5, ENGASE, PIF1, CYP26A1, CARD14, NCAPG, GJA5, PLEKHH1, LPXN, TRIM8, ERP27, GJB5, BIRC3, F3, MT-ND3, ALDH6A1, RASSF5, RARRES1, LETM2, ABCA3, GCNT2, COL18A1, PAPSS2, DPYSL2, SLC1A7, ANXA3, ACOT4, ZC3H12A, WDR76, TOP2B, CSTA, MALL, PLIN1, FAM216A, HOXA3, MCM10, ACP3, RAB11FIP1, CYP4F22, BCAS3, CENPM, CGREF1, ANXA2R, FAM111B, SIPA1L2, AKR1B15, CFAP77, EVA1C, CHGB, CLIC6, H1-3, FAM209B, LGALS1, CLXN, COL9A2, CTSF, BCAS1, EREG, TFF1, H3C11, CREG2, KCNAB2, IFRD1, CENPV, SCARA3, ENTREP2, CHN2, PARD6B, DMBX1, KAZALD1, FRAT1, PBK, ID1, KCNK13, PKIA, KIF23, ANXA8L1, SLC7A11, POU2AF2, RASIP1, CTSO, CENPA, IL1RAP, IFIT1, PPARA, KRTAP10-12, FZD3, C9orf40, SLC9A2, ROR1, CENPL, TBX2, HPSE, FGFBP1, ADA, SKP2, DRC1, BDH1, PTPRE, TUBB6, S1PR5, GAD1, BCL2L11, MT-ND2, PCOLCE2, LAMA4, SACK1D, FAM117A, SPTBN5, NT5E, ARL4D, PHLDB3, EPB41L5, COL9A3, CDH3, CNGA1, GPR160, DRAM1, SPC24, LZTFL1, KIF21B, CCNA2, ANXA5, SLC37A2, TUBA4A, AHNAK, CTSK, CDC45, PHACTR2, SERPINB5, AURKA, MYADM, COTL1, TLR7, ATOH8, EPS8L1, LCN2, PRIM1, CCDC134, HMGA2, MB21D2, SMPD3, CREBRF, PLEKHB1, CCL20, CXCL17, TDRKH, CHRNA7, PLCG2, IL7R, PDE4B, S100A2, MPP1, BIRC5, LPAR1, PLAC8, PYGL, NEDD4L, HJURP, CCDC88A, HELZ2, PTTG2, ABAT, P2RY2, CAV2, TRIP13, PNRC1, TNNC1, SNCA, CLIP2, NOG, HOXA2, OSR1, LMO3, LONRF3, HLA-DPA1, TRIM6, RHOBTB3, ABHD2, METRNL, BNC2, SHC2, CCSER1, CIT, GABBR2, APOL6, GDPD3, XKRX, CAV1, DEFB1, RNF207, AXL, GRK5, SRGAP3, PROCR, TOX3, SLC29A1, KIF13B, ORC1, SLC26A2, KRTAP3-1, ARHGAP30, CCNB1, PDCD4, VSIG1, RNF157, FAM149A, UBQLNL, RGS20, PHF19, LARP6, MAFF, NRCAM, VSX1, TRAK1, ULBP1, CHD6, FAM43A, SELL, PRR5L, BLVRA, ITGA1, WNT7A, GKN2, SERPINE2, CAV3, TYMS, IFI27L2, SRPX, S100A3, CCNB2, DDX4, SULT1C2, NRG1, KRT13, SEPTIN8, CXCL10, MMP1, TICRR, DLX1, EGR4, TMT1B, PDK2, CALB2, MNS1, ADHFE1, FMO5, SAA1, SH3BGRL2, RNF44, TFF2, INHBA, EEPD1, SGO1, MAP2, NRM, H4C13, UBALD2, KIRREL1, TRDMT1, MLLT11, MAGI1, AKR1B10, IKZF3, CYLD, ADAM19, H3C4, IL32, LHFPL6, FOXO4, SLAMF7, C1orf116, PLCXD3, HOXA7, SOX7, CNTLN, OPTN, BEAN1, TMEM229B, PSRC1, SYTL2, AREG, CPAMD8, GNG11, G0S2, JAKMIP2, FXYD4, CDCA7, AGBL2, MAPT, IFIT2, UCP2, CTSC, H3C2, KLHL24, NEK6, PDK4, CDC20, AKAP12, BIK, CATSPER1, ENTPD7, ARHGAP20, MCF2L, ACOX3, GAL, LRRC75A, DEPDC1, MARCHF3, SPOCK1, WNT4, INAVA, SKA1, RCAN2, TXK, H1-5, COQ8A, PIK3C2B, EVPL, RALBP1, ZBED2, HLA-DMA, USP46, KIZ, MERTK, MESP1, TSPAN4, ACSS1, NR2F1, MAMDC2

Column: 12885_2020_6773_MOESM1_ESM.xlsx-Suppl_Table_5-Unnamed_3
Genes (12): AKAP12, LMO3, BIK, CTSK, NEDD4L, MAFF, BIRC3, PDK4, CCL20, TLR7, GATA3, PDCD4

Column: 12885_2020_6773_MOESM1_ESM.xlsx-Suppl_Table_6-Unnamed_3
Genes (28): SERPINB5, IFIT1, SELL, LGALS1, NR2F1, LOXL1, CDH3, NT5E, PDE4B, CCNB1, IL7R, SPOCK1, PKIA, SLAMF7, CCNA2, CXCL10, LAMA4, CCNB2, CTSC, AURKA, INHBA, SULT1C2, AREG, TYMS, DEFB1, AKR1B10, CDCA7, CDC20

Column: 12885_2020_6773_MOESM1_ESM.xlsx-suppl_Table_9-Supplementary_Table_9_List_of_the_differentially_regulated_transportome_genes_in_the_cell_microarray
Genes (105): SLC44A4, SLC12A6, ATP6V1G3, SLC23A3, SLC7A11, SLC22A23, SLC38A2, ABCA3, ABCA7, GJA4, SLC35F2, ATP1B1, SLC35B4, SLC26A11, GJA5, GJC2, SLC39A11, GABRB3, ABCC8, SLC47A1, SLC36A4, CLIC5, SLC49A4, SLC38A9, CATSPER1, CLCN7, SLC17A5, ATP8B1, ATP13A3, CHRNA7, CNGA1, KCNQ1, SLC1A7, SLC19A2, ABCB11, SLC39A8, ATP1B3, AQP7, GJB3, ABCG1, SLC35C1, ATP5MC1, SLC1A1, ABCG2, ABCA13, TAP1, TPCN1, ABCD4, ATP5F1E, SLC41A1, SLC29A1, KCNK13, GJB4, CLIC6, CACNG7, HCN3, SLC12A9, SLC38A6, SLC25A15, ATP10A, SLC25A42, EZR, CLIC3, CHRNA5, SLC26A2, SLC1A4, GJB5, SLC37A1, GJA1, SLC38A4, ABCC6, SLC25A23, CACNG6, SLC5A7, AQP3, ATP7B, SLC35D3, CNGA4, ABCC11, SLC13A2, TRPM4, UCP2, LDHB, ATP6V0A4, GJB2, ABCC4, SLC27A5, CACNB4, SLC43A2, SLC20A1, GJC1, ATP11B, SLC37A2, LDHA, SLC4A11, SLC22A4, CLIC2, TRPV6, SLC25A29, ANO6, SLC19A1, SLC7A2, SLC25A21, SLC44A2, SLC25A37
